Paper: PMC6903450 (part 2 of 5)
Source: Rummagene, which extracts columns of genes from supplementary tables. Genes are given as human symbols even where the study used another organism, and not in the table's order.

Column: JCSM-10-1295-s012.xlsx-C-Gene_Symbol; JCSM-10-1295-s012.xlsx-D-Gene_Symbol
Caption: (q value <0.05) based on the ‘gene symbols' of dmCpG sites (Supporting Information, Table **S3A**)  Table S3. Supporting Information  Click here for additional data file
Genes (1483): FER PYGB MAFF PHACTR4 PRMT7 COCH TLR5 SPICE1 CCSAP JADE1 MAP3K4 MBP RAP1B DLGAP1 AEN CRABP2 SOCS2 PDIA4 CLCN3 HIPK1 SACK1B CLTA TMUB1 HNRNPR CDKL3 FEM1C P3H1 ADGRG6 FTL EXOSC7 PPM1E CBFA2T3 SDC3 ZNF385A GSTZ1 ISYNA1 DPM2 CPT1A NUP50 CPS1 GLOD4 DDX5 CREBBP NOXA1 LTB PTPRA UQCRC1 MTF1 GPSM1 L3MBTL2 CYLD EXOC6B GEMIN6 DDA1 PPP6C PTPA PRRC2A RGMB METTL21A TBC1D23 ATOH8 RGS6 PRKCA TBC1D10C ERCC1 RPE ADAM22 ARL4C TES PHF1 CLASP1 LRRC8D PALD1 USP49 CDKN2B ATRX UXS1 FANCF ERLIN2 HDAC5 ZC3H13 NFE2L1 ELOVL5 ZNF419 TECPR1 IRAK1BP1 ZNF365 HEXIM1 HMGN2 REEP5 NEK8 GATA4 CEP70 ESPL1 UNC13B TRAPPC9 COG2 FDFT1 TMOD3 PARP2 PTPRM LMNB2 RAB37 MICAL1 ZHX2 RASD2 C1QL3 TRAPPC8 EPS8 NUMBL KDM5A DGKZ ZNF423 UGP2 CREB5 HMGA1 PIN1 ZRSR2 RGS2 FLII TUB ARHGEF1 UNG RCOR3 CANX TAPBP NTRK1 STX16 ACTN4 PRL MAP3K20 ATAD2 GLRX KCNN2 RNF135 G2E3 SUPV3L1 SRGAP1 SLC4A4 PMM1 CD72 RNF14 ACAT1 DYRK2 RAP1GAP2 CSTPP1 JOSD1 TAF15 SMAP1 CNOT8 KIF6 CD276 JMY FANCA WDR90 ARL6IP5 ZNF687 ERN1 MTX2 PHACTR3 POP4 KLHL22 PDIA6 POLR2C NOS1AP RPA1 APOC2 ANK3 ABTB3 GANAB PCIF1 CPLX1 HARS2 PBX4 L3MBTL3 ARPC1B GAB1 BCL11A GABARAPL2 MAP3K12 CREB3L3 TOMM22 PMF1 NEU1 DCP1B ITGB4 PDK2 UBXN8 ZMYM1 ZBTB9 DENND6B ITPA UNC5B SNTG1 PLIN3 CD37 EWSR1 UIMC1 ZXDC UVRAG GFM2 VSIG4 PPP1R8 HAUS4 MRPS31 PPIL3 PSCA ENDOG LCOR RFC4 CIAPIN1 P4HB IFT27 GET3 SEMA5A TRIM39 BMI1 C1QTNF1 SHMT2 YTHDF1 COG6 HPSE2 BAZ1A PES1 PIAS3 TAF11 CCDC28B DCLRE1B FKRP TRERF1 FSHB PYCR2 PPP1R10 CDYL NPDC1 RAB15 DROSHA HES6 DUSP10 FANCC BLOC1S2 PSMD1 ETF1 FAM117B PPARGC1B MYO18A NAV2 LBH CFAP36 KPNA3 ETFA KCTD16 GPN3 CELF1 SGTA DNAJC8 MDN1 PAFAH1B1 DUOXA2 FEM1A PPP2R5A LGALS3 DHX9 SRSF7 CARHSP1 ACTR2 PPME1 DCTN4 TOX3 C1R PARP9 SPG21 NIPSNAP1 RBMS1 PRKAA1 ELOF1 HNRNPAB CSNK1A1 ADA2 KANK2 MYB ZNF174 UBB HDAC4 RAD21 ETFBKMT BRPF1 PANX1 NPAT RIMS2 CIB1 TNFAIP8 GADD45A B9D2 EIF3E ATP1A1 NMNAT1 KNL1 MYCBP TOMM34 TATDN1 NEDD9 NOTCH4 EML2 NUP98 KHSRP ADAM9 PDE1A CALD1 TOMM7 GTF2H3 PI4KA YTHDF2 NPR1 DOK6 TMC8 CORO1A CCDC24 HOXA1 SMTN PRUNE1 RUNX3 FLOT2 NEUROD4 UNC119B TMF1 ARHGAP4 MCM5 CEP41 GSDMD GRB2 ATP1B2 SMG6 PRDM16 HUNK CIITA CLIC5 PRPF38A EXOC1 FZD5 FKBP1A MDFIC RNF103 NR5A2 VPS11 TIMP3 SELENOM ARMC1 USP28 PRKAG1 RGS19 LGR5 COL5A2 OXCT1 LARP4B RNF166 HYOU1 TMEM120B FADD TLN1 WHR1 ZNF827 SCAF11 CCDC110 HSPA1B RPL10A VPS72 RP9 CRYBB3 TAOK3 ANXA6 CPNE7 STAP2 EBF3 ZNF335 CDADC1 KIZ C6orf89 MAST3 WDR18 STK39 POLI PIK3AP1 EMP2 UCHL3 SAMD3 RICTOR ICAM1 VDR LDB1 RBM15 ULBP1 PDXK PEX5L UPF1 BUB1B GRPEL2 RAG1 DDX47 KAT5 STAT4 PTPRR MARCHF7 BMP8B LETMD1 PKD1L1 RPS3 HTRA2 TGFB1I1 PRKD2 ASAP1 UTP15 ATP5F1A TBC1D22A ELF3 IPPK RAB7A EHMT1 HNF1A FLAD1 UFC1 IQSEC3 SNAPIN RCSD1 USP34 NDUFAB1 ERH CPSF3 EXOSC10 PAX6 FGF22 DDIT3 VPS4A BRD2 SPINK1 RAB23 ETV4 FAM32A EXOC8 ASB2 SCN8A UVSSA CARD11 RHBDF2 DCBLD2 USP5 RSL24D1 NDUFS1 RHOBTB3 LRRC14 TYR EIF3H ORC6 CCL28 MTERF3 CTDSP2 TRIB2 KCNMA1 CLPX MCCC1 CBX3 CEP83 RAB1A AP2A2 SELENOV GOLPH3 ZC3H12A SRC CENPT RAD18 CDH23 PDE3B HIF1AN SCIMP TLE2 PRCP SNRPB2 PNRC1 MCIDAS UBXN2A KIF9 COL10A1 ASH2L UBA52 SEMA7A SCOC LSAMP CCNE2 USP32 NSMCE3 SAFB2 CC2D1B DDX21 VAV2 PEBP4 TIMM17B RNF43 C1D ISOC1 YES1 MEPE SCN4B PEPD RPL24 MCM3AP RRAS2 VEGFB ADGRB2 RAD17 NPPC PDE5A WDR82 CDC25A DDX19B PEX7 AGPAT5 PORCN PCED1B SHANK2 PRKAG3 ZSCAN1 DIABLO RBM39 SDHAF1 CIT WNT3 HNRNPUL1 LYRM7 PIK3CA SNRNP70 RERE WSB1 RNGTT FOXJ2 TRAF4 MRPL12 PTCD3 NOD1 KCNQ2 TYMP TAF1A ADAM11 TOM1 DCUN1D4 SIN3B WBP1 LNPK SLC4A2 MYH9 EEF1B2 TNK2 SNX11 MAF RPS6KA2 THBS1 NEO1 CLU KLC2 PSME3 IL17RE SRP72 GFPT2 DNM3 RASGEF1B PSMA6 TBC1D1 RRM2B EIF1AD NOXO1 ADRM1 PBX1 DENND4A TPCN1 PROK2 MICALL1 SCGB3A1 EXT2 WIPF3 PSMG1 CISD1 PRCC SLC24A2 WDFY3 MSC STARD13 TTBK1 TANC1 KIF1B KRT38 PRMT8 TMEM126B SOBP CRIM1 RHOU TRIAP1 CEP120 CHORDC1 CCDC6 METTL3 CCT4 FASTK PIP5K1B CEP131 HMGN3 DAAM1 ENAH DYNC1I2 TESK2 ZDHHC22 PDHX SMAD6 TRIM59 UBE2C IFT38 AKR1A1 KIAA1328 RHOT2 MSRB1 GPNMB IL6R PPIE POP1 WDR5 IGBP1 NTRK2 TRAFD1 AP3B1 MCM2 CYBA HELZ2 NTM GFER SRSF4 CDC27 STAT3 MNT CPT1B PRDM5 DCTN5 TAP2 EIF3L CDK9 ACAP1 SPC24 TXNDC5 MACROD1 APTX TOP2B ARFIP1 STOML1 NUP214 PUM1 RHOB TAF10 MCCC2 CRLF1 FHOD1 HACD2 AP3M1 EMC2 PDCD11 CRX PAK4 GUCY1A2 CLOCK TRPM7 FOSL2 TACC2 PPP3R1 ROPN1L SPG7 HSPA9 PHYH CHAF1A ZNF410 ATL3 MXI1 ANO4 NADK MYH13 MCRIP1 PPP2R2C MUS81 ZC3H15 LCLAT1 FBXL12 RUVBL2 LRR1 IFT81 PSMD3 RARB STAG2 FAM20B RYBP BLCAP ARID5B MKNK2 SYT1 AURKB DPYD WNT1 PTPRE PANK1 CNBP WASL GLYR1 CFL2 EFNB1 TRIM9 TAB2 UBA1 H2BC9 RNF40 PTCH1 DCN FHIT ANKS1B COX19 RHEBL1 RPS3A LTN1 ANTXR2 CD300LG PDCD6IP NUCLEOLIN NRG3 POU4F1 FMN1 CCDC43 LEPROTL1 NCOA5 PAFAH1B2 ZFYVE16 CORO7 FICD U2SURP GSK3A RPLP0 CDC26 H1-10 KDM4A ACTN1 WRAP53 RPRD1B SPIRE2 UBR1 SGK3 PPARA CCNH HMGCS1 EGLN2 ARHGAP24 IGFBPL1 DSN1 PC FAH MUL1 PARN RAD51B SETDB1 JADE2 XIAP PRDX6 WWP2 TTC32 SH3BGR EXOC6 HTRA1 RBM6 CCNY ATP2B4 CDC42BPG SCNM1 ATF6B TTC5 FGF2 SERPINA3 RNF146 KEAP1 TNFAIP3 KDM1A ADCK5 RBPJ SEC63 YOD1 IFNAR2 PTRH2 CCDC85B EGR2 CTDSP1 RIMS1 BCL2 PPP1R11 SMCHD1 FNBP4 PREPL TRPC4 CUTA MAX CCDC88C LRRC4C ACTB VPS51 SIAH1 NPHP4 ACOX3 PPP6R1 ANXA11 CDKN2C FNIP1 RNF220 TENT5A SH3PXD2A PNN LAMTOR5 TGFB3 POPDC1 UBAC2 BABAM2 INTS8 MICAL3 ANAPC5 BRME1 ARL4A TIAM1 MADCAM1 COL19A1 PTPN1 IGSF9B UPF3A SENP1 ING1 PEX11G UTP11 CDK2 MAP2 LRRC7 SCN5A CATSPER1 HADHA UBAP2 POMP PTPRT USF3 PFN1 AHCYL1 FAM161A NOS1 MOCS3 CD2BP2 NCOR2 IFT140 ZNF593 CRYM STIM2 AIMP1 ABL2 TBX18 GPR135 ATP2A2 LTBP2 DNAJB5 SYTL2 ZNF614 H4C1 S100A6 SEMA6A TMEM14A LAPTM5 ABCB9 RNF31 MAT1A TASP1 WBP4 TPP2 SLC38A2 F2R MCOLN1 RAC3 FHIP1B CCT7 NGDN ING3 CYB5A M6PR IFT122 AKT2 PSME4 POLE3 NAA30 PHF12 CDC34 ZNF564 SLC22A23 MSN MRPL1 RAB3IP DYNC1LI1 RSPH3 RNF128 PEX1 KLHL15 MOV10 UBE2J1 TMEM203 GTF2A1L RBM22 E2F7 IFNAR1 DEDD LAT USP15 HMG20B DMKN MBNL1 MEGF6 PRICKLE3 TSGA10 PTPN14 NINJ2 IRF4 USF1 CD2AP NFRKB GINS3 COX16 AKAP10 TFB1M ZC4H2 CD69 IRAK2 HMGA2 YBX1 TAGLN2 SIN3A STX2 MC1R FBXO34 SYNGAP1 TMEM11 ARHGAP45 FBXO22 CSTF2T FKBP3 TRPC4AP EXOSC4 SEPSECS ALDH4A1 JTB ITGA9 CYTH3 IP6K1 ADAR TMEM134 PRKAB2 TNN MYO1D IPO11 COQ4 GABRD DERL1 CBLL1 DCP2 EPRS1 FRMD6 GGA1 MEF2A NEURL4 B4GALT7 SIM1 TSG101 MRPS27 PDHA1 TMCC2 COMP ORC2 IRF2 GNAI2 DYNC1I1 CCND1 DOK4 EIF3A RPL36AL CENPF ITGA1 FZR1 SNX2 HNRNPA3 PPP2R3C FXYD5 PSPC1 PPM1K RYR2 APOC3 COPS4 ZNF649 CASC3 ISCU ACOX1 SRF KIF3B UBE2G2 C9orf72 HSPA14 ZNF136 ELOC ITGA4 GPAA1 BOLA1 TFIP11 ARHGDIG IFIH1 ELP4 AHR THOC1 CCDC90B SLC9A3 ITPR3 GMFG TBC1D20 SKP2 ZNF783 KLHL12 TOB2 AP1G1 TOM1L2 PRKN TIRAP IPO4 NRXN3 PRSS35 KCTD9 CSNK1G2 TRIM23 PAXIP1 SETD2 SRCAP FAM91A1 GNG2 EDC4 RDH11 NIN ZFC3H1 ARHGAP6 TNK1 LEPR JMJD6 CEP126 SETBP1 PPP6R3 TRUB2 BCL11B DNAAF5 PICK1 TBR1 PLAT MBD1 ATP6V0A2 PNPT1 CMKLR1 ERP44 MYC SYNGR3 SLC30A4 WDR41 SYTL3 GYG1 SIPA1 NOM1 DEDD2 FBXO7 ENOX1 ASCL1 SLC44A3 SEC22B YEATS4 PLXNA2 KATNB1 KLHL6 NTRK3 VPS45 RASGEF1A RORA FSTL4 MCRIP2 FDX2 EXOC3 PWP1 AGBL4 RNH1 PIK3IP1 NUP107 MVD SPAG4 ATXN1 CYRIB TMUB2 C2CD3 GPHN TPCN2 CCT6B MSI1 NUP35 CDK8 RWDD1 TMTC2 RBBP6 AMACR PPCDC SURF6 SLC15A2 OPRK1 POU5F1 ZNF460 TGFBR2 AIMP2 TRIM25 LRRC47 HNRNPDL PLEKHG5 EPHA10 SDF2L1 RPS21 CIDEA GPR50 INS-IGF2 PARP14 PEX10 CALM2 STT3A UTRN GTF2E1 CDC25B DDX55 GABRB3 HECTD3 UBFD1 ALK SLC39A7 GSE1 PGAM1 PRR3 SQSTM1 PINX1 TMPO GMFB GPSM3 CDC42SE2 CASP8AP2 CPE MUSK FOXP3 PSMC6 TXNDC12 COPB2 KAT6B SLC48A1 TENM4 DCAF17 ITSN1 PROCA1 FLOT1 SLIT3 UBE2D2 DHDDS DDX20 SHISA5 NBEAL2 SACK1D XPNPEP3 EFR3B STOM CLSPN GNA12 PDP1 TNFSF13 CNTN2 ANKRD13D BTF3 MYO1F CEP152 IPO5 DNAJB12 SLC39A1 GPRC5B SMARCA2 PLXNA3 VEZT CASP9 METTL17 STAT2 MRPS12 C19orf47 NUDT15 FAM111A SLC2A4 UTP3 TCEA1 FKBPL PARP1 ATP1A3 TRIM37 RHOT1 PPP2R3A ARPP21 TRPC5 TTC9C PBXIP1 ANKRA2 ZNF24 COG7 UTS2B IL18R1 ITPR1 POLRMT TNIK WDR70 PSD CDK13 CNOT6L NAA16 MCTS1 BANP TRIM44 GMDS NCOA3 SH3RF3 PLLP NAPEPLD FGF19 SNRPF PARP4 FOXP1 TNPO2 E2F2 PPP1R9A BFSP1 NFKB2 DENR DHX57 DDHD1 ORC1 ELMOD3 TOMM40 CTDP1 RABGAP1 MOCOS HIPK2 ZNF219 SHKBP1 ITGB7 KPNA4 PEX2 ERBB3 NSUN4 CCR6 NR4A2 RPL11 LIN37 PDGFA IP6K2 PPP2R2B SPDL1 CCDC28A NCK1 USP46 DENND2B PIH1D1 CFL1 BCCIP PSMA4 DNM1 EHMT2 UCP2 RABIF BCAT1 COLEC11 ADAMTS13 HOXC4 ARHGEF17 PYCARD COL5A1 CAV1 RAB10 BIN1 NMRAL1 TSSC4 KRIT1 CAMK2D TICAM2 YBX3 LRRC8B GFI1 PRKCI PNMA2 GMCL1 TMEM79 MESP2 ATG4B GPR107 MAZ MYL6 IFT54 GLI3 SESN1 MED6 SLC29A3 HEXA PPFIBP1 FGD3 PRMT3 CRBN CYS1 DALRD3 PPARD DOHH PLCE1 ZBTB22 STIMATE DUSP14 MORF4L1 USP53 COQ5 GLUL RCAN1 AXIN2 PRMT9 ATP5PO MNAT1 LRRC32 CACNA1G C2orf42 MPRIP MYLK PEX12 MTFR2 RSPO3 FIZ1 TRIM8 NDUFV2 LRP12 CANT1 FAM156A POLD4 TSC2 RUVBL1 PRDX5 SMARCD1 PRDM4 PDE6D ZFAND6 SRCIN1 RNF111 FKBP15 CEP350 RYK S100PBP PRR5 PDK3 ATXN7 PAN2 FKBP7 CLPTM1 PBLD DFFA GRK2 POLR3C NADSYN1 AP2A1 BZW2 DLX4 RPLP1 STX4 MON1A ERBIN NUCB2 IVD MICB SDK1 COL13A1 TDRD3 SAP30L WDR62 FBF1 CDC14B GABARAP KIF18A TRAK1 VPS36 RLF SNAP29 RPGRIP1L PHIP LIMD1 GNE CCNB1IP1 VPS37C TLNRD1 AKR7A2 GPR61 PANK3 CLDN10 RASGRP3 LDLR BAD ECPAS LASP1 KLB IQSEC1 PSD4 PPP1R1A RAB1B MAD2L1BP CHRD NUP93 CDK5 FAIM RASSF3 CALCOCO1 MUC17 SACM1L NRG2 PTGER4 UPF2 COL23A1 ZNHIT1 RNF26 TRIM10 HSPB1 DUT DAPP1 JAKMIP3 KALRN PLEKHG4B AVPI1 SLC51B PLEKHG1 CCNB1 SLC22A4 PEX14 GSTO2 MLLT3 FXYD1 ZFP2 KIF26A EYA3 PTPN13 ZC2HC1A GOLGA3 DCAF6 RAF1 GORASP2 PRKAR2A ADCY3 C1QL4 PRKACA USPL1 OGT FUT8 CACUL1 MRTFA HAX1 NID2 QPRT BBS7 TMEM41B TRAPPC5 ARK2N TACC1 UBE3A TP53BP1 EIF5A2 ZKSCAN4 ISG15 GPRIN1 SETD1B RIPK2 CEP295 MCC COL11A2 USP1 GPM6A SMARCAD1

Column: JCSM-10-1295-s012.xlsx-E-Gene_Symbol; JCSM-10-1295-s012.xlsx-F-Gene_Symbol
Caption: (q value <0.05) based on the ‘gene symbols' of dmCpG sites (Supporting Information, Table **S3A**)  Table S3. Supporting Information  Click here for additional data file
Genes (1144): HDAC5 TNS4 BCAT1 PPM1A C1orf105 SCRN1 RASGRF2 PTTG2 NDFIP2 MRTFB TBC1D16 PDCD6 TPD52L1 LAMA1 APOB KRT8 TSPAN14 NDOR1 DLGAP4 NVL CAMK2B SHISA9 VTI1A ESYT2 SMAD3 ABLIM1 SLC22A6 DPH1 RARG MPP7 SH2B1 KDM2B SRSF1 RADIL STAT1 HERC2 POU5F1 FBXO42 WNT4 MBP COMMD10 ZFHX3 AGPAT1 KRTAP12-2 MTSS1 FCHO1 PRKX ANKRD45 LRPPRC DDAH2 RAB7A IGFBP3 DOCK9 CYB5B ABR ORMDL3 LZTR1 POLD4 ANXA11 ARL8B MADD CD34 COMMD3 KIF4A TSEN2 CARD14 ARHGAP24 C1orf21 MID1 CLDN16 INPP1 UBE3C PEX10 ATPAF1 VAV1 ACSL6 TRIM33 PURA SUSD6 WNT10B MGST1 TMEM237 DHX38 CPLX1 CHRNA4 NAPB OAS3 SNAP23 RUNX1T1 NHLH1 SUPT3H EFHB IL10RA TRPM8 ATP6V1C1 TSPAN15 INPP5A NFRKB HSPA4 RBM42 PHB2 TNIK ZHX2 SH3RF3 MICAL2 PRKAR1B NTNG2 DENND2A MVB12B NPAT LMTK2 GTF2IRD1 CUEDC2 MLKL STXBP5 LONRF3 COL24A1 MAP4K3 PTPRD PTPN5 SLC4A4 ZEB2 TIE1 CHLSN USP6NL PTPN23 PTP4A1 NCK1 ATP2A2 VAC14 MMAB PHLDB2 DTNBP1 GMDS RAB5C CPEB3 SDC2 FSTL4 NR4A3 TBC1D22A HOXC13 NIPAL3 DNAAF5 ADGRG6 CCNL2 ATP8B1 ERGIC1 PRPF8 AIFM1 BCL2L14 RAP1GAP2 COQ9 ZFPM1 CHERP SMC2 RIN3 DOT1L CCL26 WDR26 APBB3 CACNA1D FBXO34 RGS6 DCC ITPRIP SS18L1 PPARGC1A NYAP2 BABAM2 TRAPPC5 PI4KA CROT PHYHIP GPA33 CNNM4 PDYN TPD52 CNKSR3 SLC15A5 RNASEL DZIP1 PIGA SMYD3 SLC1A2 ARAP1 SMOC1 BCOR TOM1L2 CCSER2 PHF20 COMMD8 PEX14 MGRN1 COL4A2 RRAGB REST ZFYVE21 SCARB1 ADAM22 PCNX4 GTPBP3 GATA2 TENT5B EHMT1 ORC1 PTPRN CARD11 TYK2 SSC5D PPARGC1B PIWIL2 METTL27 DOCK1 CCT2 FOXK1 APP GRAP2 CDC50B NLGN2 COASY M1AP NCAPD3 NPAS1 SPTBN1 CMIP KIF6 LRRC8D ESR2 ANK1 EIF2B3 BAG6 STK38 MAST1 GIP USH1C ERC1 CCR3 WIPF1 TRIM23 ELF3 MECOM IGSF11 LUC7L HDAC9 UBQLN4 UBE2U ADCY3 PTPN9 BRD9 TGFB3 NEDD4 RNF144A CNTN1 NCOR2 AANAT PPARA TRPV1 NRG1 EPHA2 SPEN PIK3C2B THAP4 PTGIS SHROOM2 NTRK3 AURKA CIMIP5 KIFBP SH3BP5L ZNF646 B3GNT8 FOXK2 YTHDF1 SYNJ2 SETDB1 BATF3 MFHAS1 LLGL2 OCA2 IL38 VPS53 GRK5 IMPACT PVALB MEMO1 SUCLG2 MEGF6 CDK5RAP2 GTF3C2 ZNF415 DNAJC2 IHO1 P2RX4 NT5C2 ATP10A TTC23 MICAL3 PARD3 DOK4 CSTPP1 APTX CASP5 MRTFA PPL LPP FLII SPG7 KCNAB1 MC1R DLGAP2 SCIN GNB1 CGNL1 RIPOR2 TBC1D14 FARP1 TRIM2 PHF8 COL23A1 TNK2 CROCC KANK1 PRKCZ RNF216 ETFRF1 NDUFS1 CNGB1 HTRA1 TLE3 PHC1 PLD6 BCR DOK6 PPP1R13B NIBAN2 TSLP SKAP1 CTDSP1 EXOSC10 GFRA3 MMP15 PAGE2 SMG6 NEURL1B NPPA PABPN1 ITGB5 METRNL RAPGEF6 MORC2 MXD1 STAC2 TOP3A KCNA4 CBFA2T2 CANT1 PITPNM2 GSE1 SYNGR3 TTI1 TMOD1 IQSEC1 INTS9 CSNK1D AHRR PROX1 VPS33A NECAB3 VARS1 MAD1L1 TCF7L2 SPTBN5 GOLGB1 TICAM1 HSPA12B MYO5C CPT1B NEO1 PIP5K1B DOCK2 SNX32 TXNRD2 ATF6B TPPP BRSK2 MRI1 SLC24A2 SNX15 RBM11 ASCC1 ITPR3 XPO6 DNAJC13 BORCS8-MEF2B TMOD2 NCAPG2 ANKS1B MYRIP UPK3A GABRR2 NCKAP5L NEDD4L NTAQ1 LIFR ASB13 EXOC6B GOLGA1 PTPRC ARFGEF3 TNFAIP8 GLB1 AMN FANCC JARID2 CKS2 SLC9A7 CPT1A BMP4 IFIT2 UIMC1 CLK3 GFPT2 WDR81 PPP1R3C RNF103 DLG5 YIF1A CDC25C SNTG2 ATL1 ZNF862 GALNT2 WWP2 KDM1A STK24 HVCN1 PEX2 RPH3AL TRAPPC12 FH ROBO2 PRLR SLMAP AADAT OSBPL7 ACSF2 PCSK5 ZNF397 SLC29A3 CST9L HLA-DMA CSRP3 NDRG4 IL17RA ARHGEF6 NELFE HSPB8 SCAF1 TNIP1 MED8 KBTBD7 LAMB3 SLC6A19 LRRC8C PTTG1IP GATAD2A PAIP2B CDK10 PLD3 TBX6 CRK NCOA3 GNAQ DAB1 GFAP OSBP2 PELI2 GOLGA4 BCL3 CELSR3 IRF9 TTR COXFA4 LRRC59 FBXW11 RAPGEF2 DAAM1 TRAPPC9 MMRN2 FMNL2 GPD1L CD46 CCPG1 PIK3R4 IPO9 GYG1 SMARCA4 PNKD KLK6 COL4A3 SIPA1L1 AMMECR1 ECH1 TAFA5 LHPP TP53BP1 SLIT2 MAB21L2 AFAP1 GPR85 NFKBIB CTPS2 DLC1 SMAP2 TBCD INPP4A PEX26 MYH2 HDAC4 HLA-DOA WWC3 STON2 FHL2 MTERF1 TP53BP2 SPAG8 RNF13 WNT5A PPFIA1 MINK1 TMEM86B SUFU PRR5 MED27 SLC39A13 RGL1 POLE BNIP3L KLHL18 LTBP4 SYTL2 ERLIN2 PTEN NLRP3 SIK1 ARHGAP6 SEC23IP CYTL1 CCDC57 FOXRED2 ESRRG IFNAR2 BICDL1 DNAJB1 MYOM1 SPTBN2 TEX14 ETS1 DSCAML1 CCL17 ADAT2 MAPK8IP1 MEGF8 NOXO1 FOXO1 SHB SDK1 CNOT3 PTPN13 CERK AGPAT4 NUP210 YAF2 NAGPA SURF1 RAB11FIP3 CUBN MTOR XPO7 SEMA5A GTF2E2 DNAJB2 PGAP2 PPP6R2 POU2F2 FRMD3 NSMCE1 PANX1 TIAM2 SMCR8 IFT74 FBLN1 CDH13 PSME3 MOB2 SORCS1 ZNF185 TENM2 BMPR1B PLXDC2 NPR1 LDLR CHN2 MALL PSTPIP1 GPSM1 RABGAP1L SERPINB9 NGB PHC2 KCNQ5 RAB8A BORCS8 PRKAG2 PARP10 BEGAIN ATXN10 SEC24B SLC22A23 ARL4C KAT5 CAB39L OBSCN FMNL1 RHOBTB3 SMARCC2 RAB3C IRF2BP1 IQCE MYO10 SHMT1 KCTD7 MYH9 IFT140 MLXIPL BCL11B AMER1 UCKL1 RALGAPB DUSP21 CDH5 KCNC1 PTCH1 IGF2BP2 CIAPIN1 KLC1 VWA2 GAREM1 CHMP3 EXOC2 FST NTM CRIM1 NOC2L ARHGAP29 PEPD ARHGAP22 TCEA1 IPPK PILRA DMD CELF1 SPTB CTNND1 MEIS1 TAPBP FMN2 HCN2 EPHA10 ATP8A1 LRPAP1 CLTRN ZXDA NOTCH4 PRKD2 STK39 RASGRP1 BRCC3 RNH1 SEMA7A C19orf47 ACTA2 ATXN2L SPIRE2 WWTR1 SRPK2 TBC1D9 DAPK3 GPRASP1 TBC1D2B DAB2IP DENND6A GRAMD1C ESPL1 HEG1 LRRC8A LARP4 NFATC1 PTK2B CREBBP PPP2R5D AMFR ODAD1 E2F2 TRIOBP AGO2 PYGM WDR19 DYRK2 KDM5B SLC30A1 NME2 GLRX3 AKAP12 HK1 OASL IKZF1 UHMK1 WDR25 SPATA13 EVL PTPRM FAM20C E2F8 GAS7 RERE RSRC1 ARHGAP21 IL17C SACK1C FGFR4 ITPRID2 ELK3 AP2A2 TRABD2A MAPKAP1 ARID1B DLL3 SYNM BMERB1 DAXX LDAF1 CASP2 FUCA2 PITPNC1 WRAP73 ADAM12 COLEC11 TPCN2 CTDP1 PHF7 GPC6 MEIOSIN DNAJB6 ALCAM ATP1A3 LGALS3BP ELAVL2 TIPRL ADRB3 DIRAS3 SAFB2 MYO15A PAK6 SNAP47 BZW2 AUP1 MARK2 PTGDR SGSM3 FDFT1 PITPNM3 NSD2 EGFR ZFYVE19 CEP164 DNPEP PLEKHG4B TRPC7 ARHGAP26 UVSSA DOCK10 STMN3 PSMC4 ACTR5 RBBP6 PAK1 SDCCAG8 SNRPN AIP KHDC4 ROS1 PDE9A UBE2K ECE1 PRRC2A MCF2L PAXBP1 RRP8 MTHFD1L COPS7A NFATC2 MAPK7 PPP2R2D NPRL2 AMDHD2 IRS4 SUMO3 ERBB3 SERBP1 CERS2 BHLHE22 PRDM16 MYO5B NFIX MRPL23 REV1 TFDP1 CCND3 CTNNBL1 GK CCDC88C VPS41 CHID1 KSR2 NLRP7 PRKN ARHGEF10 SLC22A5 APBA2 PABIR1 ADARB1 EPHB2 AP1M2 ANKRD52 TCF4 MYO1E SERPINE2 SLC22A3 DICER1 MAP4K1 LRRC47 AGTR2 MCF2 CSNK1G2 ELL3 PTPN18 IRF6 TAOK3 SAT1 TMEM41A GPM6A PIDD1 GPRASP3 UBE2I LRRK1 PID1 PHACTR3 STRAP BFAR PRKG1 CDC34 DHPS RAI2 RALBP1 FGF22 KCNIP3 HIP1R PINK1 EP400 ACOT7 PKN3 SNRPB2 SDC3 PANK1 LIN7A DYNC2I1 ITPR1 PKM SORBS2 SELENOK CMTM4 CTIF FBXO31 FLT4 CLCN5 ARRB1 TRIM26 DOCK7 NCOA4 MTAP UNC13A AXIN1 ATP4B EPB41L4A GATA1 TUBA4A CNTROB AHCYL2 ZFYVE28 PDLIM3 CMTM1 MTCL1 TMEM132D CDK16 STAB2 FKBP5 ANO2 MSL3 PLEKHA7 CLASRP CXCR5 CSDC2 AMOT STX6 MAP3K11 HTT PCNT CD44 RELB CISH MAOB SHANK2 NDUFS2 SCP2 TLN2 CRYAA FAT1 MRC2 ACOX3 CHL1 TMX3 SPMIP4 SPMAP2 RPS6KA2 NGEF METTL17 FARS2 RALGAPA2 ACTN4 VRK2 IPO8 IQSEC2 SND1 CPE WDR12 DOCK8 FGD2 MAX EBF4 AMPH GOLM1 GABRA5 EXD2 GZMM PEBP4 CCR1 IL1B TRIM31 CAMKK1 ALOX5AP RAB27A CLEC12B RNF6 AMBRA1 GTF2H1 EEF1AKMT3 LGR4 SERPINB8 DNAJC5B CDH2 GP5 PUS7L NRXN1 SNTB1 PEX19 SYT1 UTP23 GRB14 TEAD1 MYO1H NSD1 PIAS1 CD38 LINGO1 SPNS1 PGRMC1 CD37 RHOT1 DUOX2 PFKP FOXP1 ZNF830 CRADD CCAR1 DESI1 IPO11 HOPX WDR90 VENTX PLXNA3 CALHM3 DCTN1 LRP5 IGF2BP1 NXPE2 AKAP1 EYA2 TUBGCP4 U2AF2 TCF12 PTPRF LETMD1 KLF12 TAP2 TIMM22 RBL1 MYBPC3 MKS1 C1QTNF1 SNTG1 ADD1 CCT6A KIRREL3 PLEKHM2 WWOX KCNH1 CDH23 DYNC1H1 COL7A1 GSG1L MAP4K4 IFT38 CEP89 SATB2 PDE4DIP PASK STIM1 SEMA3E LGALS8 PMEPA1 CERS6 TBX5 TRAM2 TMEM248 PTPN21 PKD2 REEP6 USP34 PTPN3 PPP2R5E ST6GAL1 KDR HGS RAD51B BICD2 ALKBH6 MST1R NADK2 NAV2 ACSL3 TBC1D5 ZNF599 STAU2 WDR27 ATP11A NAP1L4 PRKCA PIP5K1A GDI2 CXCL17 GAK NUDT16 RPTOR CACNA1H LGR5 DENND1C IL12RB2 ZNF20 TRPC4AP KRTAP23-1 ELMO2 HIRA TMEM120B MEF2B DNMT1 CTTN SLC22A1 TANC1 KIRREL1 ADAMTS7 MCC CTNNA1 MYO16 MAPK4 PSEN1 USP47 LCP1 ZNF274 IFI35 NR2C2 NRAP DYSF EMD GRB10 HSF1 CSNK2A2 TMC8 FBXL19 ZNF592 GALP MYH7 MTA2 CENPF TP73 HOXA5 SOX6 ESR1 THBS2 TSC2 SMARCA2 CLASP1 MYO9A DGKQ ALOX15 PLPP2 SRGAP2 CHRM2 SPSB4 ASIC2 ENG MAP1LC3B CHD5 C4BPA SLAMF8 KLC3 IMPA1 PTPRH DENND1A MUC5B UGP2 WDR24 TLE4 ILF3

Column: JCSM-10-1295-s012.xlsx-G-Gene_Symbol
Caption: (q value <0.05) based on the ‘gene symbols' of dmCpG sites (Supporting Information, Table **S3A**)  Table S3. Supporting Information  Click here for additional data file
Genes (195): SPIRE2 RPS6KA2 NDUFS1 GMDS IFT140 SHANK2 CPE SEMA5A SLC24A2 WDR90 ATP2A2 PIP5K1B PLXNA3 PTPRM LRRC8D NTM CARD11 ARHGAP6 CREBBP DNAAF5 IFT38 PANX1 SEMA7A TOM1L2 HDAC4 POLD4 UGP2 DYRK2 CSTPP1 ITPR1 ERLIN2 SNRPB2 SYTL2 RAP1GAP2 PRR5 ESPL1 ATF6B BCL11B SMG6 EXOSC10 SNTG1 MC1R GPSM1 C19orf47 AP2A2 LDLR PTPN13 STK39 YTHDF1 MEGF6 GSE1 COL23A1 TMEM120B EHMT1 GFPT2 HDAC5 TBC1D22A ACTN4 IFNAR2 ELF3 CDC34 PTCH1 TNK2 RHOT1 ADAM22 KIF6 ERBB3 TP53BP1 ADGRG6 TAP2 FGF22 RAB7A TCEA1 MRTFA NEO1 CLASP1 USP34 CSNK1G2 TGFB3 SLC22A23 CIAPIN1 CDH23 PRKCA PEX14 PANK1 CANT1 PHACTR3 LRRC47 PPARGC1B CCDC88C CPLX1 CRIM1 NOXO1 COLEC11 PRKD2 NTRK3 RHOBTB3 TRPC4AP RERE TRIM23 IPO11 ATP1A3 CPT1A TANC1 LGR5 ARL4C TSC2 BZW2 PSME3 PLEKHG4B SDC3 MCC NAV2 GPM6A CENPF PEBP4 TAOK3 TRAPPC9 SETDB1 ARHGAP24 NPAT NFRKB WWP2 TRAPPC5 FLII PRRC2A PPARA IPPK RNF103 SYNGR3 NOTCH4 FSTL4 SLC29A3 MICAL3 SLC4A4 IQSEC1 LETMD1 PRDM16 NCOA3 FDFT1 CPT1B SPG7 FBXO34 FANCC CELF1 HTRA1 TNIK DOK4 E2F2 RGS6 ITPR3 UIMC1 UVSSA PEX10 TPCN2 MBP PEPD BABAM2 ZHX2 SYT1 ANXA11 DAAM1 C1QTNF1 ACOX3 MAX ANKS1B NCOR2 BCAT1 KAT5 EPHA10 TAPBP APTX DOK6 PRKN FOXP1 RNH1 MYH9 ADCY3 SH3RF3 NPR1 CTDP1 RBBP6 GYG1 SMARCA2 PI4KA CTDSP1 KDM1A TMC8 SDK1 SAFB2 NCK1 TNFAIP8 CD37 POU5F1 EXOC6B

Column: JCSM-10-1295-s014.xlsx-A-Common_Gene
Caption: column, Supporting Information, Table S1A and found 34 genes in common (Supporting Information, Table **S5A**)  Table S5. Supporting Information  Click here for additional data file
Genes (32): LEPR LCP1 MYH2 DOCK7 DIABLO TIMP3 CDK2 ESR1 VDR HAX1 FOXO1 MYLK NDUFB3 IL6R IVD PEX12 BMP4 ESR2 CNBP PRKAG3 CNGB1 LGALS3 IGF2 ENG DYNC1I2 UTRN RNH1 PPP2R3A IGFBP3 FST PYGM HSPB1

Column: JCSM-10-1295-s014.xlsx-B-Gene
Caption: column, Supporting Information, Table S1A and found 34 genes in common (Supporting Information, Table **S5A**)  Table S5. Supporting Information  Click here for additional data file
Genes (39): PCNX3 PLD6 ZNF619 FZD5 LRPAP1 GRK1 LMF1 AP1M2 CNKSR3 VIPR2 SEMA6A CCDC154 LAMB3 HSPB1 KAT5 BEGAIN CDH23 HMGA1 MALL WWC3 CHLSN DIP2C LGALS3BP PRRC2A NFATC1 ADARB1 DENND6B CYTH3 AARS2 TSC2 STRAP TLL2 PBX4 TBC1D1 NEURL1B MACROD1 CRADD ABHD2 ORMDL3

Column: JCSM-10-1295-s014.xlsx-C-Common_gene
Caption: column, Supporting Information, Table S1A and found 34 genes in common (Supporting Information, Table **S5A**)  Table S5. Supporting Information  Click here for additional data file
Genes (361): PRDX6 IL12RB2 ZNF593 ST14 NUP210 ATG9B BCL2 GRID1 SYT14 CCDC88C ATP1A3 RAB3IP VSTM4 BCR SLC9A7 CREBBP HTRA1 SLC35F3 CPNE9 SEPTIN3 HOXA4 PITPNM3 FOXD1 CSNK2A2 POU4F1 IRF4 PBX3 EMD RIN3 IQSEC1 NLGN2 FAM78B BRCC3 FKBP5 ADORA2B ITGB5 GPR135 ANKRD6 RYK SMARCC2 DOCK9 CDYL AXIN2 ADAMTS13 GET1 GABRB3 CHRD IGFBPL1 ADAMTS17 VPS72 IGFBP3 VEGFB DAGLA JPH3 WDR26 NSD2 NR4A3 FNDC4 GAS7 CFAP184 CACNA1H SHKBP1 ATP8B2 ZNF419 CCN2 AXIN1 ELAVL3 ACSL1 TMEM132D EXOSC4 GABRA5 ZNF783 CHD5 KHSRP PPARD LIMD1 IGF2BP2 HERC2 DCHS1 RORA ERICH1 SHROOM2 SPTBN2 CYRIA CDC34 RELB ALLC HDAC4 BICDL1 NBEAL2 ECE1 CDH2 FBLN1 TRAK1 ANKRD12 RAB11FIP3 STAU2 DIP2C GPRC5B SS18L1 STX6 EGR2 CAMK2B CPLX1 CMTM4 DLGAP4 WDR64 ANKRD13D SEPTIN9 OSBP2 CPT1A NSD1 NDOR1 XKR4 PHF21B BMP8B PTPRN2 EBF3 SDK1 MSI1 NFATC1 TBCD PTPRT ANKS1B STK39 NFIB LFNG SLC44A3 FOXP3 DGKZ FSTL4 SLC39A13 TRIM47 B4GALT4 AMFR C1QL3 SLC10A4 HIPK2 TUB HIRA PPL SGPP2 GATA4 IER5L NRG1 CDC14B RIMS1 CASZ1 WWC3 HOXC4 CAMTA1 ZNF532 GAL3ST4 ZNF618 COLEC11 OBSCN RGS6 ATP9A SEZ6 TBC1D16 EEIG2 STXBP5 ABR PDE9A ITPR3 GRIK3 TBX5 PPARA AP3B2 INPP5A TET1 DAB2IP ZFYVE28 OTUD5 STK24 SLC9A3 RNPC3 DCBLD1 BMP4 STT3A TFDP1 KIF26A FMNL1 LAMC3 ASTN2 CBFA2T3 ABCC1 KPNA4 RASD2 TSEN54 TXNDC5 RAI2 PLXNA3 LGALS3 MAF PRKCA PPP1R1A TIRAP TCF7L2 GJB6 TTBK1 FOXK1 PRR5 ARHGAP4 TEX2 ARID1B PRKACA TMEM74B ELK3 PTPN3 HMGA1 RIMS2 PPP2R2C ZNF592 NFATC2 GPR68 PLEKHA7 ZNF395 TAFA5 GRB10 SMAD3 EPHB2 FLT4 KIAA0930 B4GALT5 RASGRF2 PLEKHM2 PRDM15 ITPK1 CAV1 SKAP1 CACNA1D SLIT3 HOXD4 OPCML IGSF21 AMMECR1 TLE2 MLLT3 ADAM12 ERGIC1 TSPAN14 FASTK LLGL2 RBMS1 PRDM16 SUSD4 WNT4 LENG9 AGO2 ELOC SLC39A7 FBRSL1 SEMA5A TRABD ONECUT2 ADARB1 EVL CFL1 GLCCI1 NPAS1 HCN2 MRPL23 UBE2I CACNA2D2 TTYH3 MBP SIAH1 SLC49A3 WNK2 ABTB3 ZNRF2 HOXC12 TSPAN3 GRK2 ZNF2 CSNK1G2 ATP10A ATXN7 METRNL HSPA12B PAPPA DGKQ HYOU1 CPT1B PROK2 BAALC LRP5 IRX4 L3MBTL3 BRSK2 NFIC ADCY9 CDH4 CDH23 SLC22A15 FHOD1 KCNK10 BEGAIN PHC2 PAX7 FMNL2 FGFRL1 ITGA9 DIPK2B CPNE5 CDV3 MFHAS1 CRAMP1 RYR2 COL11A2 DOK6 NOTUM PAXIP1 ZSCAN1 SSBP2 STX16 COL23A1 CELSR3 ZFP41 ADCY3 CYP46A1 MAOB ADAMTS2 MORC2 CCDC177 NRG3 KCNMA1 FGF22 NRXN1 TES ALKBH6 MTSS1 ADGRB2 PEX5L PANK4 LTBP2 LARGE1 GCKR TPPP RASA2 NPDC1 RAB15 OPRK1 NDRG4 DYSF C9orf72 TBX6 RAC3 IFT140 ST7 TBXAS1 RAB40C LRRK1 GNG7 PDE5A SETD1B TMEM47 CRLF1 WDR31 MAP4K4

Column: JCSM-10-1295-s014.xlsx-F-Gene
Caption: column, Supporting Information, Table S1A and found 34 genes in common (Supporting Information, Table **S5A**)  Table S5. Supporting Information  Click here for additional data file
Genes (18): MAZ FMNL2 MRPS27 CCR3 MUC5B NADK TBX4 HDAC4 NIN LUC7L FUCA2 PRKCI LINGO2 ZFP2 SLC30A1 ARHGAP24 PPP4R3B WSB1

Column: JCSM-10-1295-s014.xlsx-G-Gene
Caption: column, Supporting Information, Table S1A and found 34 genes in common (Supporting Information, Table **S5A**)  Table S5. Supporting Information  Click here for additional data file
Genes (33): SLC22A23 ZMIZ1 PLXNA2 PHC2 PITPNC1 IER5L ANXA11 LTBP2 NEDD9 SRGAP1 ASAP1 AHR GTF2IRD1 ZNF789 MBP PFKP MAML3 KCTD18 MYH9 AFAP1 FLYWCH1 PKD1L1 SMAD3 PTDSS2 LRRC8B SCGB3A1 JOSD1 UBE2J1 ATAD2 KDR CTDSP1 ELOVL5 FAM111A

Column: JCSM-10-1295-s014.xlsx-H-UCSC_RefGene_Name
Caption: column, Supporting Information, Table S1A and found 34 genes in common (Supporting Information, Table **S5A**)  Table S5. Supporting Information  Click here for additional data file
Genes (12): PLXNA2 JOSD1 ASAP1 MAML3 AHR PHC2 ZMIZ1 SRGAP1 ELOVL5 MYH9 KDR PFKP

Column: JCSM-10-1295-s014.xlsx-H-Gene_Symbol
Caption: column, Supporting Information, Table S1A and found 34 genes in common (Supporting Information, Table **S5A**)  Table S5. Supporting Information  Click here for additional data file
Genes (19): SRGAP1 CTDSP1 PFKP KDR PHC2 AFAP1 AHR MBP NEDD9 PLXNA2 MYH9 ZMIZ1 JOSD1 FAM111A MAML3 ASAP1 PITPNC1 ELOVL5 GTF2IRD1

Column: JCSM-10-1295-s015.xlsx-F-Gene_Symbol
Caption: signalling pathway, human papillomavirus infection, and proteoglycans in cancer in common (Supporting Information, Table **S6A–K**)  Table S6. Supporting Information  Click here for additional data file
Genes (48): CNGB1 CREB3L3 MYLK GUCY1A2 ADRB3 PPP3R1 ATP1A1 ATF6B CREB5 BORCS8-MEF2B MEF2A GNAQ NPPC GNAI2 NFATC1 ATP2B4 CALM2 ITPR3 ATP2A2 CACNA1F PRKG1 NPPA ADCY3 MEF2B SRF ATP1B2 GNA12 RAF1 MYLK3 KCNMA1 ADCY7 ATP2A3 PDE3B CACNA1D ITPR1 GATA4 GTF2IRD1 NPR1 ADCY9 NFATC2 BAD PDE5A ATP1A3 AKT2 PIK3R5 MYH7 RGS2 IRS4

Column: JCSM-10-1295-s015.xlsx-H-Gene_Symbol
Genes (82): PPP2R5D CREB5 PPP2R3C AXIN2 IFNAR1 MAML2 PPP2R2B ITGB7 LLGL2 ITGB5 ITGA1 TNN COL9A2 PRKACA MAML3 LAMA1 TUBG2 EGFR AXIN1 PRKCZ MTOR THBS1 AKT2 FZD5 STAT2 PPP2R2C COL4A3 NOTCH4 OASL WNT1 CDK2 ATP6V1C1 PTEN PRKCI ATP6V0A2 TCF7L2 RBPJ HES6 LFNG PPP2R2D TYK2 WNT4 FADD COMP CREBBP CCND3 MFNG COL4A4 CREB3L3 PPP2R5A PTGER4 GRB2 LAMB3 RAF1 CSNK1A1 IFNAR2 WNT3 STAT1 TSC2 WNT10B TICAM1 LAMC3 PPP2R5E COL4A2 IRF9 ITGA4 BAD RBL1 PSEN1 FOXO1 CCND1 PPP2R3A UBE3A ITGB4 WNT5A PIK3CA THBS2 PKM PARD3 ISG15 CCNE2 ITGA9

Column: JCSM-10-1295-s015.xlsx-J-UCSC_RefGene_Name
Genes (29): ERBB3 ITPR3 DCN ACTB ANK3 TIAM1 WNT1 HOXD10 ITGB5 THBS1 MTOR CCND1 PRKACA PIK3CA WNT4 WNT10B WNT3 AKT2 PRKCG MSN FGF2 FZD5 WNT5A PRKCA ANK1 MYC KDR SDC2 CAV1

Column: JCSM-10-1295-s015.xlsx-J-Gene_Symbol
Genes (51): THBS1 WNT3 MYC PRKACA HPSE2 FZD5 DROSHA WNT5A TIAM1 KDR ITPR1 RAF1 EGFR PAK1 ANK3 DDX5 ARHGEF1 MTOR PTCH1 FGF2 CAV1 PIK3CA PRKCG ITGB5 DCN STAT3 WNT1 HOXD10 ERBB3 GAB1 ITPR3 WNT4 ACTB CAMK2B WNT10B ANK1 CD44 SDC2 RRAS2 CCND1 ESR1 PRKCA CTTN CAMK2D GRB2 AKT2 VAV2 MSN SRC PLCE1 TIMP3

Column: JCSM-10-1295-s015.xlsx-K-Hypermethylated_CpG
Genes (19): CD44 EGFR ITGB5 ITPR1 MTOR WNT10B WNT5A ERBB3 ITPR3 SDC2 KDR CTTN CAMK2B PTCH1 PRKCA ANK1 ESR1 WNT4 PAK1

Column: JCSM-10-1295-s015.xlsx-L-Common_genes_with_hypermethylated_promoters
Genes (22): SIAH1 METTL4 PDCD6IP RUVBL2 SDHD POLI HTR2C OVCH2 IDH3A PDHA1 FAM156A ZRSR2 TRPC5 ZMYM3 PTPRR UBAP2 XPNPEP3 CFAP61 MSN MRPL46 MTMR10 PORCN

Column: JCSM-10-1295-s015.xlsx-L-Common_genes_with_hypomethylated_promoters
Genes (347): RFTN2 LIN7A FBXO34 AMBRA1 SMARCA4 ZFYVE19 HOXA5 COL4A3 HSPA4 SMIM19 CLTRN ORMDL3 PKD2 SLC44A1 NAV2 MMP12 LRRC59 CPNE9 EXTL3 ALOX5AP WDR12 CHST14 DPY19L4 KCNJ14 OASL FCHO1 CACNG6 POLR3H HIP1R LFNG SYTL2 MYO18A ZNF532 DAGLB STEEP1 SLC2A8 BTBD10 C1QTNF1 TMCO2 KCNK18 PLAGL2 IGFBP3 GATA1 TENT5B RUNX1T1 PCDHB3 SNRPB2 SERPINB8 EPX MORC1 B3GNT8 CLDN16 DOK6 TESMIN LGALS8 ARL4C CIMIP5 PLXDC2 IRF6 LDLR PRKCZ BEST2 INPP1 KDM1A SGCE CNKSR3 CPE FAM178B PMEPA1 SEC23IP BEGAIN RPL10L FMO5 OSBPL7 POLR1F C4BPA HSF5 CLEC12B SYT1 GRB14 LPCAT2 PLPP2 DIPK2B KRTAP23-1 TUBG2 LTBP4 FOXP1 DCAF4 REST IRF9 BNIP3L PRR9 PAGE2 CNTN1 ACP7 DUSP18 CIMIP2A CCL26 RPS6KA2 C11orf42 ITPRIP TMEM184B AADAT NHLH1 PAX4 KCNJ1 PANK1 KRTAP10-2 COMMD10 SDR9C7 APOB KDM5B CXCL17 GTF2E2 CDH8 PSEN1 GPR142 HDAC5 TOGARAM2 CCDC32 RNF6 NTAQ1 JOSD2 TP53BP1 SELENOK NME2 GPD1L SLC15A5 RELB CSDC2 IQSEC2 SCP2 TTR CFAP92 CXCR5 TMEM220 TMEM229B BTN1A1 SLC12A6 ASPG DOCK1 PLEK2 GJD4 SSTR1 ZNF549 HIGD1C KDELR2 GPM6A FNDC4 KRTAP2-1 FBXO42 C1orf167 LRTM2 NEU3 HOXC12 PPP1R3C MRI1 NDUFS2 TIMM22 OR51Q1 MOB2 IL38 NGB TTC31 SLC39A10 SAGE1 ADAT2 CCDC154 USH1C OR5H2 RIMBP2 CAPSL ARHGAP29 E2F2 ZNF112 STK38 EXD2 ALPK2 FARP1 ATP4B COL4A4 GPSM1 GPRASP1 GABRA2 CDC50B DUOXA1 PEX19 MAB21L2 ALOX15 SLC38A5 COLGALT1 CCPG1 TUBGCP4 DOP1B SMAP2 DNAJB1 PSME3 PIK3C2B NCOR2 FUCA2 TRAPPC5 RNASEL SUMO3 CD46 GALP NOL4 TOP3A AHCYL2 SPMIP6 SDR42E1 ZNF718 GRAP2 PIWIL2 FKBP9 PRR23A CDK5RAP2 PHB2 MYH2 DIRAS3 TBC1D12 WNT4 CCR3 ZNF830 GABRR2 FGF22 RAB3C SNRPN MEF2B TM4SF5 PTP4A1 TMEM41A PDYN CISH PMPCB LMTK2 ESR2 GIP ADAMTS6 DNAJC2 ADARB1 TCEA1 METTL17 KANK1 EXOC3L4 E2F8 OR6B2 LONRF3 CCDC190 MTERF1 BOLA3 PTTG2 ADCY7 CCDC9B RBM46 ADRB3 ROS1 ERMAP OR1S2 RNF113B IFIT2 ZNF620 UTP23 TOP1MT STX6 UHMK1 LETMD1 ETNK2 PPARGC1A TP73 NCOA4 ZNF619 TSLP MAP3K15 NPPA PSMC4 HLA-DOA PPP1R14A AGK GTPBP3 CKS2 NRXN1 ZNF397 UNC80 RASGRP1 PCDHA13 OR4C16 DNHD1 ENTPD7 CDH13 FHL2 ZNF200 FSD1L SERPINE2 AMER1 SLC28A3 LRIG3 CRYAA YJEFN3 CYTL1 STAT1 PLD3 TBX5 ATP10A CMTM1 GRK1 ARHGEF6 KRT8 GFAP HAVCR1 SUCLG2 ELL3 NUDT17 EVC2 CEP15 THSD7A EXOC2 AMN STMN3 ATL1 GPRASP3 SLC25A25 NDUFB8 NTM CRK CLUL1 ZNF185 GRB10 FAM216A PABIR1 PHF8 VWA7 TRPV1 IL1B ESRRG IGFL4 GRAMD1C GPR119 EBAG9 PHEX CPT1B ZNF814 UBE2U CRADD PDE11A KLHL13 RALBP1 DCC
